Source: Rummagene, which extracts columns of genes from supplementary tables. Genes are given as human symbols even where the study used another organism, and not in the table's order.

Genes (9): CHEK2, EGFR, EIF1AX, GNAS, NRAS, PIK3CA, SPOP, TERT, TP53
Column: Cytojournal-22-1.nxml-Table_5-Gene_mutation

Paper: PMC11829308
